Source: Rummagene, which extracts columns of genes from supplementary tables. Genes are given as human symbols even where the study used another organism, and not in the table's order.

Genes (6): MCAT, SMAD4, TGFBR2, MLH1, PMS2, MSH6
Column: v1.xml-Table_2-Unnamed_0

Paper: PMC8728635
